Paper: PMC3945908
Gene lists read by software from the paper's tables and supplementary files (Rummagene). Names were converted to human gene symbols, whatever the organism studied; row order is not kept.

Column: supp_M113.031765_mcp.M113.031765-6.xlsx-PP2A_subunits-Gene
Caption: Supplemental Data
Genes (12): PPP2R3B, PPP2R3C, PPP2R3A, PTPA, PPP2R2D, PPP2R5D, PPP2R5E, PPP2R5C, PPP2R5B, PPP2R2C, PPP2R2B, PPP2R5A
